Paper: PMC11316272
Source: Rummagene, which extracts columns of genes from supplementary tables. Genes are given as human symbols even where the study used another organism, and not in the table's order.

Column: Table_1.xlsx-S5-Unnamed_1
Genes (751): AADACL3 ABCA13 ABCA7 ABHD12 ACAD10 ACHE ACMSD ACRV1 ACTN2 ACYP2 ADAMTS14 ADAMTS8 ADAMTSL3 ADAMTSL5 ADCYAP1R1 ADIPOQ ADIPOR2 ADNP ADORA1 ADPRHL1 AGAP1 AGO2 AGPS AIFM3 AKIP1 AKR1A1 AKR1C2 AKR1C3 ALDH2 ALG9 ALPK3 ALX4 AMIGO2 ANKRD1 ANKRD34B ANKRD44 AOPEP AP3B1 APOH APOLD1 ARHGEF33 ARMC3 ASAP1 ASB10 ASGR2 ASRGL1 ATF6 ATG4C ATMIN ATP2B2 ATP6V1B1 ATP6V1F ATRNL1 ATXN2 AVL9 B3GNT7 BAG3 BASP1 BAZ1B BCL11A BDNF BEND3 BLK BMP8A BPIFA1 BPIFA3 BPIFB1 BRAF BRAP BST1 BTBD9 C11orf16 C11orf52 C16orf90 C19orf25 C1QTNF9 C1orf141 C21orf91 C22orf15 C4orf17 C4orf54 C7orf57 C8orf74 CA11 CACNA1A CACNA1S CACNA2D3 CACNA2D4 CADM1 CALN1 CAMK1D CAMK2D CASQ2 CBR4 CC2D2A CCDC136 CCDC141 CCDC3 CCDC80 CCNJL CCNT2 CDC27 CDH26 CDH4 CDK10 CDK2 CDK8 CDKN1A CDX1 CENPN CENPW CEP128 CEP72 CEP85L CFAP68 CHCHD10 CHCHD3 CHD5 CHEK1 CHML CHMP1A CHST1 CILP CIMIP4 CITED4 CKM CLCNKA CLCNKB CMC2 CMSS1 CNIH3 CNN2 CNTNAP5 COG7 COL11A1 COL14A1 COL21A1 COL4A3 COL4A4 COL8A1 COPS3 CPAMD8 CPNE7 CPSF4L CRBN CREM CRK CRYAB CSMD1 CSRP3 CTIF CTNNA3 CTSB CUL2 CUX2 CXCR4 CYC1 CYP2C9 CYP7A1 DAB1 DARS1 DBNDD1 DBP DCDC2C DCLRE1A DCTN5 DDX47 DEF8 DEFB135 DEFB136 DENND2B DERL3 DLC1 DLEU7 DLGAP3 DMPK DMWD DNAH17 DNAH8 DNAI4 DNAJC18 DNASE1 DPEP1 DPM1 DRC4 DRC9 DSP DST DUSP12 DUSP5 DYNC1H1 DYRK3 EARS2 ECSCR EFEMP1 EFNA5 EID2 EID2B EIF2D ERBB3 ERCC2 ERLEC1 ERLN ERP29 ESYT1 EVA1C EXOSC4 FAAP20 FADS6 FAM131C FAM135B FAM167A FANCA FAT3 FBXL5 FBXL7 FBXO46 FCHO1 FDFT1 FDXACB1 FGD5 FGF21 FHIT FHOD3 FILIP1 FILIP1L FKBP7 FLCN FLNC FMN2 FMNL2 FNDC3B FOXA3 FOXP1 FOXP4 FUT1 FUT2 GALR1 GATA4 GATA6 GBX1 GCN1 GDAP2 GFM1 GFRA2 GGA2 GINS1 GLO1 GLT1D1 GMDS GNG7 GNPDA1 GOLGA6L4 GOSR2 GPR42 GPR75 GRIA4 GRIN3A GRIP1 GSDMD GSDME H3-4 HABP2 HECTD4 HERC3 HEYL HGF HIBCH HLF HOXB3 HOXB5 HOXB6 HOXB7 HOXB8 HOXB9 HPCAL1 HSP90AA1 HSPB2 HSPB7 HYLS1 ICMT IFNA1 IFNA8 IFNE IFT38 IGDCC4 IGSF21 IKZF4 IL19 IL20 IL23R IL5RA IMPDH1 IMPG1 INPP1 INPP5F IRX1 ISM1 ITGA11 IZUMO1 JCAD KCNJ12 KCNK3 KCTD5 KDM8 KIAA0825 KIAA0930 KIF16B KIRREL3 KLC3 KLF3 KLK5 KLK6 KRT77 KRT8 KRTAP13-1 KRTAP19-1 KRTAP19-2 KRTAP19-3 KRTAP19-4 KRTAP19-6 KRTAP20-3 KRTAP21-1 KRTAP21-2 KRTAP21-3 LARS2 LCT LEKR1 LEPR LGR6 LHFPL4 LIMD1 LLGL2 LMF1 LMLN LPP LRG1 LRP1B LSM5 LXN LZTR1 MACF1 MAF1 MALRD1 MAMSTR MAP3K19 MAPKAPK5 MAPT MAVS MC1R MCC MCM6 MCMBP MCTP1 MEI4 MEIOSIN MFHAS1 MFSD1 MFSD6 MGAT1 MGLL MGME1 MICAL3 MIER1 MINDY3 MINDY4B MITF MKI67 MLF1 MLXIPL MMACHC MMP11 MMP20 MOCS3 MOK MON1B MORN2 MPRIP MPST MRAP2 MRGPRE MRGPRG MROH6 MRPS25 MSRA MSRB1 MTCH1 MTG1 MTMR9 MTTP MUC6 MYBPC1 MYH11 MYH6 MYH7 MYL4 MYL6 MYL6B MYO15B MYO18B MYO1C MYO6 MZB1 NAA16 NAA25 NANP NAP1L4 NCEH1 NDRG2 NDUFAB1 NEDD4L NEMP2 NHLRC2 NIBAN1 NINL NKAPL NKD2 NKX2-5 NMB NOS1 NOS2 NOX3 NOX4 NPR3 NR2C2 NR3C1 NRG1 NRG3 NSMCE1 NTN5 NTRK2 NUBP1 NUBPL OAT OBSCN OPCML OPLAH OPN3 OR10G3 OR2B6 OR2J2 OR2J3 OR5AK2 OR9I1 OR9Q1 OSBPL6 OTOP2 OVOL2 P2RX6 PA2G4 PABPC4 PAIP2 PALB2 PALLD PALM2AKAP2 PALS2 PAOX PARP10 PATE1 PATE2 PATE3 PATE4 PAX2 PCDH17 PCSK4 PDCD2 PDE11A PDE1C PDE4D PDE8A PDE9A PDGFRB PDXK PDZD2 PEX14 PGAP4 PGBD1 PGCKA1 PGS1 PHLDA2 PI16 PINX1 PITPNM3 PIWIL4 PJVK PKHD1 PLD6 PLEC PLEKHA3 PLIN4 PLIN5 PLK1 PLN PLXDC2 PMEL POU2F2 PPP1R12B PPP1R3B PPP2R1B PPP3R2 PPP4R4 PRDX1 PREP PRKCA PRKCI PRKRA PROB1 PRR16 PRR23D2 PRSS27 PSAPL1 PSMB1 PSME4 PTK2 PTPN11 PTPN5 PTPRE PTPRG PTPRN2 PTPRT PUS3 PXN PYGB QPCTL R3HDM1 RAB3GAP1 RAB5B RAP1GAP2 RARRES1 RASIP1 RBM20 RBSN RECQL5 REEP6 RGS10 RHOBTB1 RIMS3 RNASE3 RNF2 RNF20 RNF207 RNF220 RNF41 ROBO1 ROBO2 RP1L1 RPH3A RPL18 RPL22 RPL35A RPL41 RPL6 RPLP0 RPRML RPS26 RSPH6A RSRC1 S1PR1 SACK1E SACM1L SAMD5 SCAND3 SCG5 SCGB1A1 SCGB1D4 SCN9A SCUBE2 SDR42E2 SEC11A SEC23IP SELENOV SEMA6B SENP6 SEPTIN9 SERPINA10 SERPINA6 SESTD1 SETD5 SH2B3 SHARPIN SHOX2 SIAE SIK2 SIX5 SLC12A9 SLC13A2 SLC23A1 SLC24A2 SLC24A3 SLC26A11 SLC28A1 SLC2A5 SLC35C1 SLC35D1 SLC35F1 SLC35F3 SLC35G5 SLC39A2 SLC6A20 SLC6A5 SLC6A7 SLC9A3 SLCO3A1 SLCO4A1 SLF1 SLFN12 SLFN13 SLX4 SMARCAD1 SMARCB1 SMARCC2 SMG7 SMIM12 SMIM5 SNRPD2 SNRPN SOCS3 SORCS2 SOS1 SOX7 SOX8 SPA17 SPACA4 SPAG17 SPATA13 SPATA24 SPATA2L SPATA33 SPATC1 SPATS2L SPEN SPHK2 SPIRE2 SPSB1 SPTLC2 SRARP SRGAP3 SRRT SSPN ST6GALNAC3 STAT4 STT3A SUB1 SUOX SWT1 SYCE1L SYMPK TAAR6 TAAR8 TASP1 TBC1D5 TBP TCF25 TEK TENM3 TENM4 TENT5A TESK2 THAP7 THSD7B THUMPD3 TIAL1 TIE1 TIPARP TM9SF2 TMEFF2 TMEM116 TMEM132D TMEM163 TMEM253 TMEM9B TNIK TPPP TRAFD1 TRAP1 TRDN TRH TRIM11 TRIM17 TRIM77 TRIP6 TRMT10A TRMT1L TRNT1 TST TTN TUBB3 TVP23A UBE2E3 UBE2T UBFD1 UBXN2B UBXN4 UFSP1 UGT2A1 UGT2A2 ULBP1 ULBP2 UPK3B URB1 USH1G VANGL1 VAV2 VAX2 VEGFA VPS9D1 VWA3A WDR20 WDR3 WDR73 WDR97 WHRN WNT9B XKR6 YWHAE ZBED11 ZBTB16 ZBTB17 ZBTB7C ZC3H10 ZC3H3 ZDHHC13 ZDHHC7 ZFPM2 ZHX2 ZKSCAN3 ZKSCAN4 ZKSCAN8 ZMAT4 ZNF165 ZNF219 ZNF254 ZNF276 ZNF521 ZNF528 ZNF534 ZNF574 ZNF577 ZNF592 ZNF613 ZNF649 ZNF695 ZNF726 ZNF804A ZRANB3 ZSCAN12 ZSCAN16 ZSCAN2 ZSCAN23 ZSCAN31 ZSCAN9

Column: Table_1.xlsx-S5-Unnamed_2
Genes (756): AADACL3 ABCA13 ABCA7 ABHD12 ACAD10 ACHE ACMSD ACRV1 ACTN2 ACYP2 ADAMTS14 ADAMTS8 ADAMTSL3 ADAMTSL5 ADCYAP1R1 ADIPOQ ADIPOR2 ADNP ADORA1 ADPRHL1 AGAP1 AGO2 AGPS AIFM3 AKIP1 AKR1A1 AKR1C2 AKR1C3 ALDH2 ALG9 ALPK3 ALX4 AMIGO2 ANKRD1 ANKRD34B ANKRD44 AOPEP AP3B1 APOH APOLD1 ARHGEF33 ARMC3 ASAP1 ASB10 ASB3 ASGR2 ASRGL1 ATF6 ATG4C ATMIN ATP2B2 ATP6V1B1 ATP6V1F ATRNL1 ATXN2 AVL9 B3GNT7 BAG3 BASP1 BAZ1B BCL11A BDNF BEND3 BLK BMP8A BPIFA1 BPIFA3 BPIFB1 BRAF BRAP BST1 BTBD9 C11orf16 C11orf52 C16orf90 C19orf25 C1QTNF9 C1orf141 C21orf91 C22orf15 C4orf17 C7orf57 C8orf74 CA11 CACNA1A CACNA1S CACNA2D3 CACNA2D4 CADM1 CALN1 CAMK1D CAMK2D CASQ2 CBR4 CC2D2A CCDC136 CCDC141 CCDC163 CCDC3 CCDC80 CCNJL CCNT2 CDC27 CDH26 CDH4 CDK10 CDK2 CDK8 CDKN1A CDX1 CENPN CENPW CEP128 CEP72 CEP85L CFAP68 CHCHD10 CHCHD3 CHD5 CHEK1 CHML CHMP1A CHST1 CILP CIMIP4 CITED4 CKM CLCNKA CLCNKB CMC2 CMSS1 CNIH3 CNN2 CNTNAP5 COG7 COL11A1 COL14A1 COL21A1 COL4A3 COL4A4 COL8A1 COPS3 CPAMD8 CPNE7 CPSF4L CRBN CREM CRK CRYAB CSMD1 CSRP3 CTIF CTNNA3 CTSB CUL2 CUX2 CXCR4 CYC1 CYP2C9 CYP7A1 DAB1 DARS1 DBNDD1 DBP DCDC2C DCLRE1A DCTN5 DDX47 DEF8 DEFB135 DEFB136 DENND2B DERL3 DLC1 DLEU7 DLGAP3 DMPK DMWD DNAH17 DNAH8 DNAI4 DNAJC18 DNASE1 DPEP1 DPM1 DRC4 DRC9 DSP DST DUSP12 DUSP5 DYNC1H1 DYRK3 EARS2 ECSCR EFEMP1 EFNA5 EID2 EID2B EIF2D ERBB3 ERCC2 ERLEC1 ERLN ERP29 ESYT1 EVA1C EXOSC4 FAAP20 FADS6 FAM131C FAM135B FAM167A FANCA FAT3 FBXL5 FBXL7 FBXO46 FCHO1 FDFT1 FDXACB1 FGD5 FGF21 FHIT FHOD3 FILIP1 FILIP1L FKBP7 FLCN FLNC FMN2 FMNL2 FNDC3B FOXA3 FOXP1 FOXP4 FUT1 FUT2 GALR1 GATA4 GATA6 GBX1 GCN1 GDAP2 GFM1 GFRA2 GGA2 GINS1 GLO1 GLT1D1 GMDS GNG7 GNPDA1 GOLGA6L4 GOSR2 GPR42 GPR75 GPR75-ASB3 GRIA4 GRIN3A GRIP1 GSDMD GSDME H3-4 HABP2 HECTD4 HERC3 HEYL HGF HIBCH HLF HOXB3 HOXB5 HOXB6 HOXB7 HOXB8 HOXB9 HPCAL1 HSP90AA1 HSPB2 HSPB7 HYLS1 ICMT IFNA1 IFNA8 IFNE IFT38 IGDCC4 IGSF21 IKZF4 IL19 IL20 IL23R IL5RA IMPDH1 IMPG1 INPP1 INPP5F IRX1 ISM1 ITGA11 IZUMO1 JCAD KCNJ12 KCNK3 KCTD5 KDM8 KIAA0825 KIAA0930 KIF16B KIRREL3 KLC3 KLF3 KLK5 KLK6 KRT77 KRT8 KRTAP13-1 KRTAP19-1 KRTAP19-2 KRTAP19-3 KRTAP19-4 KRTAP19-6 KRTAP20-3 KRTAP21-1 KRTAP21-2 KRTAP21-3 LARS2 LCT LEKR1 LEPR LGR6 LHFPL4 LIMD1 LLGL2 LMF1 LMLN LPP LRG1 LRP1B LSM5 LXN LZTR1 MACF1 MAF1 MALRD1 MAMSTR MAP3K19 MAPKAPK5 MAPT MAVS MC1R MCC MCM6 MCMBP MCTP1 MEI4 MFHAS1 MFSD1 MFSD6 MGAT1 MGLL MGME1 MICAL3 MIER1 MINDY3 MINDY4B MITF MKI67 MLF1 MLXIPL MMACHC MMP11 MMP20 MOCS3 MOK MON1B MORN2 MPRIP MPST MRAP2 MRGPRE MRGPRG MROH6 MRPS25 MSRA MSRB1 MTCH1 MTG1 MTMR9 MTTP MUC6 MYBPC1 MYH11 MYH6 MYH7 MYL4 MYL6 MYL6B MYO15B MYO18B MYO1C MYO6 MZB1 NAA16 NAA25 NANP NAP1L4 NATD1 NCEH1 NDRG2 NDUFAB1 NEDD4L NEMP2 NHLRC2 NIBAN1 NINL NKAPL NKD2 NKX2-5 NMB NOS1 NOS2 NOX3 NOX4 NPR3 NR2C2 NR3C1 NRG1 NRG3 NSMCE1 NTN5 NTRK2 NUBP1 NUBPL OAT OBSCN OPCML OPLAH OPN3 OR10G3 OR2B6 OR2J2 OR2J3 OR5AK2 OR6Q1 OR9I1 OR9Q1 OSBPL6 OTOP2 OVOL2 P2RX6 PA2G4 PABPC4 PAIP2 PALB2 PALLD PALM2AKAP2 PAOX PARP10 PATE1 PATE2 PATE3 PATE4 PAX2 PCDH17 PCSK4 PDCD2 PDE11A PDE1C PDE4D PDE8A PDE9A PDGFRB PDXK PDZD2 PEX14 PGAP4 PGBD1 PGCKA1 PGS1 PHLDA2 PI16 PINX1 PITPNM3 PIWIL4 PJVK PKHD1 PLD6 PLEC PLEKHA3 PLIN4 PLIN5 PLK1 PLN PLXDC2 PMEL POU2F2 PPP1R12B PPP1R3B PPP2R1B PPP3R2 PPP4R4 PRAG1 PRDX1 PREP PRKCA PRKCI PRKRA PROB1 PRR16 PRR23D2 PRSS27 PSAPL1 PSMB1 PSME4 PTK2 PTPN11 PTPN5 PTPRE PTPRG PTPRN2 PTPRT PUS3 PXN PYGB QPCTL R3HDM1 RAB3GAP1 RAB5B RAP1GAP2 RARRES1 RASIP1 RBM20 RBSN RECQL5 REEP6 RGS10 RHOBTB1 RIMS3 RNASE3 RNF2 RNF20 RNF207 RNF220 RNF41 ROBO1 ROBO2 RP1L1 RPH3A RPL18 RPL22 RPL35A RPL41 RPL6 RPLP0 RPRML RPS26 RSPH6A RSRC1 S1PR1 SACK1E SACM1L SAMD5 SCAND3 SCG5 SCGB1A1 SCGB1D4 SCN9A SCUBE2 SDR42E2 SEC11A SEC23IP SELENOV SEMA6B SENP6 SEPTIN9 SERPINA10 SERPINA6 SESTD1 SETD5 SH2B3 SHARPIN SHOX2 SIAE SIK2 SIX5 SLC12A9 SLC13A2 SLC23A1 SLC24A2 SLC24A3 SLC26A11 SLC28A1 SLC2A5 SLC35C1 SLC35D1 SLC35F1 SLC35F3 SLC35G5 SLC39A2 SLC6A20 SLC6A5 SLC6A7 SLC9A3 SLCO3A1 SLCO4A1 SLF1 SLFN12 SLFN13 SLX4 SMARCAD1 SMARCB1 SMARCC2 SMG7 SMIM12 SMIM5 SNRPD2 SNRPN SNURF SOCS3 SORCS2 SOS1 SOX7 SOX8 SPA17 SPACA4 SPAG17 SPATA13 SPATA24 SPATA2L SPATA33 SPATC1 SPATS2L SPEN SPHK2 SPIRE2 SPSB1 SPTLC2 SRARP SRGAP3 SRRT SSPN ST6GALNAC3 STAT4 STT3A SUB1 SUOX SWT1 SYCE1L SYMPK TAAR6 TAAR8 TASP1 TBC1D5 TBP TCF25 TEK TENM3 TENM4 TENT5A TESK2 THAP7 THSD7B THUMPD3 TIAL1 TIE1 TIPARP TM9SF2 TMEFF2 TMEM116 TMEM132D TMEM163 TMEM253 TMEM9B TNIK TPPP TRAFD1 TRAP1 TRDN TRH TRIM11 TRIM17 TRIM77 TRIP6 TRMT10A TRMT1L TRNT1 TST TTN TUBB3 TVP23A UBE2E3 UBE2T UBFD1 UBXN2B UBXN4 UFSP1 UGT2A1 UGT2A2 ULBP1 ULBP2 UPK3B URB1 USH1G VANGL1 VAV2 VAX2 VEGFA VPS9D1 VWA3A WDR20 WDR3 WDR73 WDR97 WHRN WNT9B XKR6 YWHAE ZBED11 ZBTB16 ZBTB17 ZBTB7C ZC3H10 ZC3H3 ZDHHC13 ZDHHC7 ZFPM2 ZHX2 ZKSCAN3 ZKSCAN4 ZKSCAN8 ZMAT4 ZNF165 ZNF219 ZNF254 ZNF276 ZNF521 ZNF528 ZNF534 ZNF574 ZNF577 ZNF592 ZNF613 ZNF649 ZNF670 ZNF695 ZNF726 ZNF804A ZRANB3 ZSCAN12 ZSCAN16 ZSCAN2 ZSCAN23 ZSCAN31 ZSCAN9
